Source: Rummagene, which extracts columns of genes from supplementary tables. Genes are given as human symbols even where the study used another organism, and not in the table's order.

Genes (6): ACVR2A ACVR1B INHBB ACVR1C INHBA ACVR2B
Column: CAM4-13-e7368-s002.docx-0-Unnamed_0

Paper: PMC11381957
